Paper: PMC12122945
Source: Rummagene, which extracts columns of genes from supplementary tables. Genes are given as human symbols even where the study used another organism, and not in the table's order.

Column: 41467_2025_60254_MOESM14_ESM.xlsx-SD11-Unnamed_6
Genes (6): BAG6 C6orf47 CLIC1 GPANK1 MSH5 PRB3
